Paper: PMC12338163
Gene lists read by software from the paper's tables and supplementary files (Rummagene). Names were converted to human gene symbols, whatever the organism studied; row order is not kept.

Column: medi-104-e43780-s001.docx-1-Hsa-miR-21-5p_target_genes
Genes (133): ACVR2A, ADNP, AGO4, ALX1, ANKRD46, ARHGAP24, ARMCX1, ASF1A, BCL7A, BMPR2, BTG2, CASKIN1, CBX4, CCL1, CCL20, CD69, CDC25A, CHIC1, CNOT6, COL4A1, CPEB3, CREBRF, CSRNP3, DAG1, DCAF7, DUSP8, ELF2, EPHA4, FAM13A, FASLG, FBXO11, FBXO28, FGD4, FRS2, GAB1, GATAD2B, GID4, GLCCI1, GLIS2, HNRNPK, HNRNPU, IL12A, JAG1, JPH1, KBTBD6, KLF12, KLF3, KLF5, KLF6, KLHL15, KLHL42, KRIT1, LANCL1, LEMD3, LIFR, LRRC57, MAP2K3, MAP3K1, MATN2, MEF2C, MPRIP, MSH2, MTMR12, NAA50, NFAT5, NFIA, NFIB, PAG1, PAN3, PBRM1, PCBP1, PCBP2, PCSK6, PDCD4, PDZD2, PELI1, PHF14, PIK3R1, PIKFYVE, PITX2, PLAG1, PLEKHA1, PPP1R3B, PRKCE, PURB, RAB11A, RALGPS2, RASA1, RASGRP1, RBMS3, RBPJ, RECK, RMND5A, RP2, RSAD2, RTN4, S100A10, SATB1, SCML2, SESN1, SKI, SKP2, SLC16A10, SMAD7, SMARCD1, SOCS6, SOX5, SPRY1, SPRY2, ST6GAL1, STAG2, STAT3, SUZ12, TBX2, TESK2, TET1, TGFBI, THRB, TIAM1, TIMP3, TNPO1, TNRC6B, TRAPPC8, UBE2D3, UBR3, VCL, WWP1, XKR6, YAP1, YOD1, ZFP36L2, ZNF367, ZSWIM6

Column: medi-104-e43780-s001.docx-1-Hsa-miR-133a-3p_target_genes
Genes (105): AFTPH, AGO1, AKAP9, ANKRD12, ANKRD28, ARHGAP12, ARHGDIA, ASH1L, ATP6AP2, BCL2L2, BICC1, BTBD3, CAPN15, CDK13, CETN3, CLTA, CMPK1, CORO1C, CPNE3, CREB5, CSNK1G3, CTBP2, DUSP1, EDEM1, ELAVL1, EPS15, FAM117B, FOXC1, FTL, GDI2, GNAI3, GPM6A, HIC2, HS2ST1, JAZF1, KIF3C, KPNA6, LASP1, LPGAT1, MAML1, MCL1, MECOM, MEIS2, MLLT3, MSN, MTCL2, MYH9, NDRG1, NFAT5, NUP153, PAN3, PFKFB3, PFN2, PITPNM2, PLEKHA3, PPP2CA, PPP2CB, PRRT2, PTBP1, PTBP2, PTBP3, PTPRK, PTPRZ1, QKI, RAP2C, RARB, RB1CC1, RBPJ, SACM1L, SEC61B, SESN1, SGK1, SGMS2, SGPP1, SGTB, SLC30A7, SLC50A1, SLC6A1, SMARCD1, SNRK, SOBP, SOX4, SP3, SRPK1, STXBP6, SYT1, TAGLN2, TBPL1, TIMM17A, TMEM167A, TMOD3, TRAM2, TTYH3, TXLNA, UBA2, UBXN7, VAPB, VPS54, YES1, YPEL2, ZBTB35, ZC3H11A, ZC3H14, ZC3H7A, ZNF280C
